Paper: PMC6824047
Source: Rummagene, which extracts columns of genes from supplementary tables. Genes are given as human symbols even where the study used another organism, and not in the table's order.

Column: 12957_2019_Article_1715.nxml--Nav_subtype
Caption: over-expression of Nav1.6 and Nav1.7 is positively related to lymphovascular invasion in CRC (Table **3**)  Two-tailed t test analysis of the correlation between the upregulation of different sodium channel subtypes and lymphovascular invasion in CRC tissuesNav1.1Nav1.2Nav1.3Nav1.4Nav1.5Nav1.6Nav1.7Nav1.8Nav1.9
Genes (8): SCN9A SCN10A SCN8A SCN2A SCN4A SCN1A SCN5A SCN3A
